Paper: PMC9558819
Gene lists read by software from the paper's tables and supplementary files (Rummagene). Names were converted to human gene symbols, whatever the organism studied; row order is not kept.

Column: fcvm-09-912760.nxml--Gene_symbol
Caption: (Figure 7). The names, abbreviations, and functions for these hub genes are illustrated in **Table 4**  Functional roles of 16 hub genes with degree ≥ 10EGFRAPLNRAIF1GABBR2CX3CR1HTR1APLAUCXCR2CD163FCGR1APTGER3HGFCXCL12SERPINE1CD40LG
Genes (15): HGF, GABBR2, CXCR2, CX3CR1, EGFR, AIF1, FCGR1A, PLAU, CD40LG, SERPINE1, CD163, HTR1A, CXCL12, APLNR, PTGER3
